Paper: PMC9160214
Gene lists read by software from the paper's tables and supplementary files (Rummagene). Names were converted to human gene symbols, whatever the organism studied; row order is not kept.

Column: v1.xml-Table_2-Marker
Genes (12): CD19 CD38 SPN CD44 CXCR5 CD8A CD69 PDCD1LG2 SELL CD4 PTPRC NT5E
